Paper: PMC4546915
Gene lists read by software from the paper's tables and supplementary files (Rummagene). Names were converted to human gene symbols, whatever the organism studied; row order is not kept.

Column: nihms655439.nxml--Oncogen
Caption: responses in patients with advanced-stage cancers in which conventional cytotoxic chemotherapy is largely inactive (**Table 1**)  Targeted genetic events, targeted agents in clinical use, and adaptive response mechanisms identified in tumor cellsShown are major genetic alterations that drive the growth of many human cancers as well as the cognate targeted therapies approved or in clinical development and, where known, specific stress signaling adaptations that occur in response to targeted therapy. Abbreviations: NSCLC, non-small cell lung cancer; CLL, chronic lymphoblastic leukemia; AML, acute lymphoblastic leukemia; GBM, glioblastoma, RCC, renal cell carcinoma; HCC, hepatocellular carcinoma; GIST, gastrointestinal stromal tumorEGFRALKERBB2ERBB3ERBB4ABLKITMETFGFR1FGFR2FGFR3FGFR4NTRK1BRAFJAK2FLT3PIK3CAAKT1/2/3VEGFR2ROS1/RETAR
Genes (18): ERBB3 FGFR3 NTRK1 ERBB4 FGFR1 FGFR4 KDR EGFR ALK KIT ERBB2 MET FLT3 JAK2 AR FGFR2 BRAF PIK3CA
